Source: Rummagene, which extracts columns of genes from supplementary tables. Genes are given as human symbols even where the study used another organism, and not in the table's order.

Genes (5): IL18RAP IL36RN IL7R IL38 IL37
Column: JEM_20082779.nxml--Gene
Caption: that the risk allele for CeD and IBD also correlates significantly with pathogen richness (**Table IV**)  Correlations with micro- and macropathogen richness for SNPs associated with different traitsIL7RIL18RAP (downstream)IL12BIL23RIL2/IL21 (intergenic)IL10IL12AIL18R1IL18IL1RAPIL6RIL1F10eIL2RA

Genes (11): IL1RAP IL2RA IL12B IL23R IL6R IL12A IL18RAP IL10 IL18 IL7R IL18R1
Column: JEM_20082779.nxml--Gene_location

Paper: PMC2715056
